Paper: PMC6525012
Gene lists read by software from the paper's tables and supplementary files (Rummagene). Names were converted to human gene symbols, whatever the organism studied; row order is not kept.

Column: v1.xml-Table_1-Protein
Genes (31): KDM3A PHF2 KDM4F RIOX2 KDM3B HIF1AN KDM6B JMJD6 JMJD8 KDM6A PHF8 KDM5C TYW5 UTY HR JARID2 KDM2A JMJD1C HSPBAP1 KDM5D KDM5B JMJD7 KDM2B JMJD4 KDM4B KDM4E KDM4D RIOX1 KDM4C KDM8 KDM4A

Column: v1.xml-Table_2-Unnamed_0
Genes (10): RIOX1 TYW5 JMJD8 HIF1AN KDM8 HSPBAP1 JMJD6 JMJD7 RIOX2 JMJD4
